Paper: PMC9589131
Gene lists read by software from the paper's tables and supplementary files (Rummagene). Names were converted to human gene symbols, whatever the organism studied; row order is not kept.

Column: GHFBB-15-249.nxml--Display_name
Caption: in a similar manner. Common hub and bottleneck nodes were introduced as hub-bottlenecks (see **Table 1**)  Hub-bottleneck nodes of the analyzed network. The nodes are ranked based on degree value. Betweenness centrality values are normalizedIL6ALBTNFINSCD4IL1BIL10TP53VEGFACXCL8CD8APTGS2GPTATP4A
Genes (14): ALB ATP4A CD4 CD8A CXCL8 GPT IL10 IL1B IL6 INS PTGS2 TNF TP53 VEGFA
